Paper: PMC2529319
Source: Rummagene, which extracts columns of genes from supplementary tables. Genes are given as human symbols even where the study used another organism, and not in the table's order.

Column: 1471-2164-9-363.nxml--Gene_name
Caption: 69 genes were also differentially expressed following overexpression of the CBF complex, while only 3**2**  Genes differentially expressed in FPD, CBF and in E8.5/E12ITM2CGLO1OGTALAS1HSPA4LPPIBCIB1BASP1TACC1CTSCPBX3TGFBR3ANZA1ELF1IFRD1MT1G
Genes (15): ALAS1 BASP1 CIB1 CTSC ELF1 GLO1 HSPA4L IFRD1 ITM2C MT1G OGT PBX3 PPIB TACC1 TGFBR3

Column: 1471-2164-9-363-S1.doc-0-FPD_t_8_21
Caption: Lymphoblastic cells derived from FPD patients heterozygous for a RUNX**1**  Additional File 1Additional Methods, Figures S1 to S4 and Tables S3 to S6. Additional figures and tables to support the statistical and bioinformatics analyses described in the manuscript  Click here for file
Genes (28): ACAT1 ARPC5 CALR CD2BP2 CD38 CD83 CLTB ELF1 GOLIM4 HLA-DQB1 IGF1 IMPA2 KDELR2 LIPG MT1G MT1X NFKBIA PHYH PMEL PPIB PRKD3 RGS1 SHOX2 SNAP25 TAF9 TCF12 UBD UNC13B

Column: 1471-2164-9-363-S1.doc-2-Symbol
Genes (52): AIF1 ANXA1 AREG ATP5IF1 BCAT1 BLZF1 BMPR2 CD28 CD86 CDC7 CDK11B CDKN1C CDKN2C CEP43 CLK1 CRIP1 CSRP2 CXCL10 CXCL8 EDNRA FGFR1 FOXO1 HDAC4 HGS IGF1 IL12RB2 ISG20 KLF10 MALT1 MDK MXI1 MYH10 NAP1L1 NFKBIA NODAL PDGFA PGF PIM2 PURB RUNX2 SESN1 SLAMF1 SMAD3 SMARCA2 TBC1D8 TGFB2 TLX1 TNFSF13B TOB2 TPX2 UCHL1 VEGFC

Column: 1471-2164-9-363-S1.doc-3-Gene_symbol
Genes (54): ABL1 ABLIM1 ACTA2 ACTG2 ACTL7B ADD3 ANLN ANXA1 APP ARHGAP6 ARHGDIA BASP1 BIRC5 BUB1 CCT3 CHMP1A CSTA CTNNAL1 CTNND1 DAG1 DSTN HAX1 HDAC6 JAK1 KIFC3 KRT7 LATS2 MAP7 MAPRE1 MARCKS MYH10 MYO1B NEDD9 PNN PRC1 PTK2 PTPN13 PTPN4 PXN RAE1 RHOA ROCK1 SAC3D1 SGCE SPTA1 STMN1 TMOD3 TPM4 TUBA1A TUBA4A TUBG1 WASF1 WASL ZW10
